Paper: PMC12284387
Source: Rummagene, which extracts columns of genes from supplementary tables. Genes are given as human symbols even where the study used another organism, and not in the table's order.

Column: br-23-03-02030.nxml-Table_II-Types_of_MMP
Genes (5): MMP3 MMP9 MMP2 TIMP1 MMP24

Column: br-23-03-02030.nxml-Table_V-Target
Genes (8): KLF6 FZD7 AGPAT4 HIF1AN METTL14 NLRC5 RNF43 APOBEC3B
